Paper: PMC12446660
Gene lists read by software from the paper's tables and supplementary files (Rummagene). Names were converted to human gene symbols, whatever the organism studied; row order is not kept.

Column: mmc1.docx-2-Gene
Genes (5): DLG4, GRIN1, GRIN2A, GRIN2B, GAPDH
